Paper: PMC12732648
Source: Rummagene, which extracts columns of genes from supplementary tables. Genes are given as human symbols even where the study used another organism, and not in the table's order.

Column: ijms-26-11918.nxml-Table_1-Targets
Genes (6): CD19 CD22 CD274 EGFR ERBB2 VEGFA

Column: ijms-26-11918.nxml-Table_1-Gene_Names
Genes (7): CD19 CD22 CD274 ERBB2 MS4A1 PDCD1 VEGFA
